Paper: PMC8017006
Source: Rummagene, which extracts columns of genes from supplementary tables. Genes are given as human symbols even where the study used another organism, and not in the table's order.

Column: 41598_2021_86623_MOESM2_ESM.xlsx-FDR-gene; 41598_2021_86623_MOESM2_ESM.xlsx-FC-gene
Caption: DEGs from the analysis with fold change and FDR can be found in the **supplemental dataset**  Supplementary Information 2
Genes (632): NPAS2, NYAP1, SRRM5, KCNG2, CCN4, LTB4R, TBX6, PCDH12, ACSBG1, CDH23, H2AC6, SMIM10L2B, MMP25, ESM1, TMC5, THNSL1, CEL, AKR1C2, OSBPL7, GOLGA7B, METTL24, RGS11, BTBD8, KCNK3, ADAT3, TP53TG5, PSAT1, NPAS4, GASK1B, PPP1R10, CNIH3, MAB21L3, SLC38A4, CAMK2A, F13B, IRF2BPL, BCAR3, FAM43A, UNC13D, SIPA1L2, CREG2, CCR7, PPFIA2, ZNF560, MPZ, SEMA4D, ST14, RCOR2, CIART, MICAL2, CYP2A6, RTL9, CHMP4C, FOSB, PAQR9, TRPS1, LRTM3, HOXA2, NRK, DCHS2, ARC, FBXO2, SLC6A16, WFDC3, AKR1C1, SGK1, TTLL13, KRTAP1-1, RGS9, COL11A2, AMIGO3, VAMP8, ITGB7, PLCB2, ITGA10, PTGS2, IL18R1, CATSPERE, GSDMB, SPDYA, MPV17L, IHO1, BCO2, LILRA6, IVL, ASGR1, FOXQ1, FAM241B, CDH8, NOXO1, DMTN, DLG2, CXCR6, RAPSN, ZNF287, COL9A2, DCAF4L1, ABI3, NR1I3, ZFP2, ARRB1, SLC40A1, CTRL, GARIN1A, ABCC2, PARM1, TLL2, CCND2, AOC2, ALOX12, NR1D1, RET, SERPINE3, XDH, LRRC69, BCL2L11, ITGA2, SEC24A, DLGAP1, SAMD11, CRHR2, TRIML2, PLAC8L1, NIBAN3, RND2, ZNF280B, AKAP6, CA11, TTC9B, AKR1C3, TNFRSF13C, MAMDC4, BEX1, TAS2R5, KCTD4, FYB1, RNF212B, TMEM265, SPP1, TTYH1, CPT2, ERRFI1, CCNE2, DEPP1, ST8SIA6, GLYATL1, ZFP3, GRIN3B, HPX, VWA7, RFTN2, EPPK1, CCDC17, WNT2B, TET1, PRRG4, PIGBOS1, DLEU7, KDM7A, MAFG, STPG4, ZNF774, MYH15, CXCL1, TMEM100, NIPAL4, ZNF462, GRTP1, TRIM17, NOD1, GNA14, NCF2, CLK1, CDCP1, GPCPD1, USP51, TFPI2, HSPA1B, FSCN2, RASEF, CDC42BPG, FAM124A, CXCL8, SSUH2, ZNF625, BNIPL, MRPS6, KCNA4, GCNT1, VAV3, FRS3, C1GALT1C1L, TSSK3, TMEM8B, NEB, ANKRD30B, TMEM232, SLC8A2, GUCY1A2, LMO2, RAB9B, ELF1, CRTAM, GGT1, PENK, ACRV1, TLCD4-RWDD3, VWCE, PROX1, SRGAP3, TSACC, SPMIP6, GHRL, STKLD1, CITED4, NOTUM, CIMAP1B, CATSPERG, ACKR4, H2BC11, RRH, SPNS2, MYO1H, LEF1, FGF18, FAM86B2, NMRK2, PLA2G4C, ANKRD7, ECHDC3, ABCA10, KHK, RICTOR, RSRP1, GLYATL2, LRRC66, CXCL2, POMC, TMEM158, EPHA2, MMP1, IL1RN, FILIP1, SEMA6D, SHC3, ALPK3, GEM, HRH1, PNRC1, SLCO4A1, GALNT3, CHAD, PLLP, MDGA1, SEMA4A, CES4A, FTCD, NLGN3, TINCR, ADCY10, PGBD5, CLEC1A, CFAP53, CHD5, HSPA2, MED12L, SLC23A3, GNAT2, NODAL, TMEM171, ZNF365, CMPK2, GDF5, MYEOV, ITPRIPL1, BFSP1, MYO5C, FNDC7, RASSF9, NAALAD2, ADAM8, HTR7, H4C8, G0S2, TMEM266, ADSS1, PROZ, MTUS1, RANBP3L, PARP15, FAM184A, ANGPTL4, ZNF239, BMAL1, ITIH2, ARRDC3, ACP4, NEU3, PAX8, HSPA1A, NEFL, PSD4, SLC60A1, ITPRIP, ACER2, SPEF1, AKR1B1, SOX7, ST8SIA2, USP2, CHADL, JAKMIP3, ABTB3, FOXP2, LRIT3, XIRP1, PHF24, FCHO1, C5AR2, LYVE1, ANKDD1B, KISS1, KLHL21, HLX, SORBS2, C17orf78, CXCL3, ARHGAP26, TXLNB, IER3, IL31RA, RIMS1, AP1M2, GLI3, CPXM1, CSPG5, PRKCH, PALMD, MMAA, DAPK1, IFNA1, ZGLP1, PLD4, PRR19, MUC20, MST1R, DOCK4, SACK1E, DNHD1, IFNE, THRB, IRS1, HOXD3, TMEM102, FAM194C, TG, SYT14, FGFR4, SIM1, RARB, TMEFF1, FAM24B, ANKRD37, DQX1, C9orf152, EFCAB5, FAM229A, ZNF135, TSKS, ABCA9, C1orf162, RPA4, RAPGEF4, PRTG, ZNF493, FRZB, DLEC1, ZNF540, EHD3, ZNF608, C9, CYP2B6, ARHGEF3, HAS3, GABRR2, GAB3, S1PR3, RBBP6, DNASE1L2, GPR183, ERICH2, SGK3, MPIG6B, ALDH8A1, ACP7, SYT2, NEK10, CD37, APOM, CEND1, LMO4, RGS16, DUSP26, FOXD4, AXDND1, SCARF1, TREH, GTF2H2C, PRDM10, TCIM, DDIT4, KRTAP1-5, RFPL4B, ZSCAN31, TBX19, PPL, HPDL, COXFA4L3, CABYR, PCSK6, C1QL1, LTB4R2, SERTAD4, PTPRE, NDNF, DOK3, NTSR1, TMEM217, SLC22A1, HERC5, NHLH1, POPDC2, ZNF501, ZDHHC11, S100A14, TOX, CCNP, GRIP2, HSPA6, CHIC2, CH25H, MEOX2, HTR6, MUC4, SLX4IP, RRM2, TSPAN1, ADH6, FREM1, STK32A, POTEE, H2BC5, C20orf204, SCN5A, NTN3, HELB, GRIK1, TXNIP, CNNM1, RASGRF2, MCF2, F2RL1, PAQR5, CORT, NFE2L3, PRSS36, PABPC5, NRG4, PLCH2, PLPPR3, GCNT4, ZNF804A, TRPV1, GCNA, SOBP, ENDOU, MOV10L1, SPRY2, CETP, KCND3, GPER1, CFP, ZNF665, ZNF547, PCDH18, ZNF681, AVIL, STYK1, AGFG2, ADAM11, BATF3, FHDC1, KCNE4, FGF9, CSF1, FILIP1L, EREG, PSG7, IQCN, CLK4, SLIT1, GPC2, C11orf96, ZNF84, DUSP6, CEACAM19, PKD1L1, STAC2, WNT2, H1-5, FZD7, SLC46A2, FAM222A, RUBCNL, NCOA3, CCDC39, GPRASP2, DRICH1, DHRS2, LURAP1L, QRFP, POU2F3, LGALS2, C2orf81, PNLDC1, FER1L5, CDCA7, SEMA4G, DNAH6, INPP5J, FSD2, BRICD5, SPATA25, ZNF441, VASH2, OVGP1, MSH4, CARD14, CDHR5, FRMD4B, TMEM177, IL22RA1, RBM44, RAG1, PRSS35, PKD1L3, CCL2, SLC25A27, TEX36, FAM167B, CNTRL, DDIT4L, CLEC18B, EPB41L4B, GPR35, COLQ, TNC, PAPPA2, PKD2L2, ZNF208, RASGEF1A, SLC22A3, SPOCK2, ESPNL, SLC5A3, TMT1B, GDF9, SLC9C1, BCL2L15, KANK4, C17orf58, CD274, JAM2, CNST, HDAC9, FLACC1, SLC25A18, CTRB1, MECOM, PAX9, GLS, GDF6, ZNF525, DRD1, TRAM1L1, TACSTD2, GRB7, FBXO32, GNMT, KRTAP2-3, FPGT, GARIN1B, PLPP6, FAM221A, MYOCD, NRL, NEFM, RHOJ, ASNS, KCNH3, EDNRB, THPO, CDH20, CRYM, MEGF11, FHIP1A, ANKRD33B, GATA6, ADGRB1, SLC38A2, SLC6A15, FBXW10B, ZKSCAN7, FOXF1, RRAD, SLC24A3, ZNF662, PTPN22, EGR1, C2orf66, ZNF114, RCAN1, LTC4S, LHX4, STAB2, OPTC, SLC6A4, GDF15, SPATA6L, TRIM47, ADM2, INSC
